Gene lists read by software from the paper's tables and supplementary files (Rummagene). Names were converted to human gene symbols, whatever the organism studied; row order is not kept.

Genes (1379): NUP85, CPS1, GCK, SLC23A1, PYCR1, ACADSB, ENO1, SLC6A8, PMM2, NEU1, DERA, FABP5, NDUFS3, GNE, HEPH, CYP4F2, PIK3R5, ALDH3B2, GBA1, ATP6AP1, CKB, ACSBG2, IMPA1, ACAD9, ACSF2, MCCC2, PNPLA2, NT5C1B, GPD1, PGS1, LDHB, SLC7A2, ADCY6, SLC7A9, HIBADH, SCARB1, FABP3, KMO, IDH3G, UGT1A8, UQCRC2, GPAA1, HMOX2, PTGES3, NAA16, TST, PRKACG, PIP5K1C, ESD, PPT1, GCSH, NT5C3B, TALDO1, FDFT1, SLC6A1, PDE4B, IDI1, ALDH6A1, AOX1, PIGT, PANK1, ALDH3A2, PLCB4, PRDX2, HK1, TBXAS1, B4GALNT3, PTGS2, NDUFA1, CERS2, SORD, PAFAH1B3, HMGCL, DPYD, GSTT1, NOS2, SLC7A1, UGT1A1, SUCLG2, GUSB, EHHADH, HEXB, PDHX, FAH, HSD17B4, UGP2, CRAT, SOD1, MTMR7, NDUFA3, NAGK, CEPT1, NPR1, SLC12A4, GUCY1A1, RPIA, EPHX2, ADCY9, COX8C, CYP4F3, DUOX1, GLO1, FPGT, XYLB, DGAT1, ENOPH1, SLC16A5, PEMT, PI4K2B, FUCA1, SLC4A10, ADPGK, CARNS1, CIDEA, NMNAT3, PFKP, MTHFR, SPR, SLC25A11, ASAH1, KYAT1, RFK, ADSS1, SLCO2B1, ARNT, SLC7A8, ADH5, GPT, MAT2A, ACOT2, ACAA2, COX6C, CAD, ELOVL6, ACAT2, NDUFV3, AGL, PRKACB, DCXR, KDSR, PFKM, HMOX1, ATP1B3, IDH3A, HSD17B11, DNM1, UQCRFS1, PIK3C2G, ALDH2, MTHFS, PGM3, SLC33A1, ENPP1, SLC39A6, TKTL2, DBT, ABCG5, GMPPB, PNPLA4, PSAT1, NAPRT, ALOX5, ECI1, LHPP, DNM2, UQCR11, PCYT1A, NUP155, LDHA, SLC1A1, SLC16A2, THTPA, ME3, NDUFS6, HEXA, NAA15, RBKS, TKT, PGLS, ALDH1A2, ADK, LEFTY1, PRPS2, IP6K2, ACAT1, NMNAT1, PNPLA8, OTC, UGT1A4, ARL2BP, PNLIPRP3, B4GALT6, PLA2G4B, ADCY7, PIGN, PDE11A, SLC25A27, AQP10, DHRS3, PAFAH1B1, NUP153, LDHC, GMPS, DHFR, MGAT4A, MLYCD, MCEE, MTR, GAPDH, SURF1, FADS1, ST6GALNAC3, VNN2, HAL, PIP4P2, DLAT, ACOT12, NAA10, PIK3R4, NUDT4, PKD2, FAR2, UQCRB, PLCH2, LPCAT4, AQP9, SLC1A3, HMGCLL1, PDE10A, FADS2, MT-CO1, ADCY8, QTGAL, CA5B, ASS1, NUP98, SLC16A1, GPX3, TRPM2, SDHC, AK4, CA4, ENTPD8, SLC22A7, GPAT4, UGT1A9, ELOVL3, SDHA, ACADL, ACLY, CERS3, PLA2G4E, GMPR2, MVK, ACER1, COASY, AKR1C2, MINPP1, CS, TIGAR, GPD2, ACP2, SLC9A1, STARD5, NME1, KL, PI4KB, UAP1L1, SOAT2, RDH13, SLC6A3, THEM5, ATP5MC3, QDPR, UCKL1, HPGDS, ACYP1, SLC7A5, LIPT2, LTC4S, SLC7A11, UQCRQ, PCYT1B, SLC12A2, GNPDA2, PRODH, ATP5PB, ALDH7A1, NUDT5, NUP214, SLC23A2, SLC3A1, ARCN1, HMGCR, G6PD, NDUFC1, INPPL1, INPP1, NIT2, MT-ATP6, AMPD3, HIBCH, ST3GAL2, SLC2A4, MGAM, IMPDH1, BPNT2, SC5D, AASS, SRM, HSD17B8, ATP5MG, ELOVL4, NUP107, ACOT8, INPP4A, ACSL5, UCK1, ATP5ME, ABCD2, GALE, ABAT, SYNJ2, AMD1, MT-ND2, UCP2, CP, SACM1L, GFUS, CBS, COXFA4, NDUFB11, PRPS1L1, RPEL1, SDR16C5, EGFL8, ITPKC, DHRS9, MAN2A2, EGFR, AKR7A2, ALG9, PDE8A, DBI, PIGG, CYP4B1, CBR3, LYPLA1, SLC39A14, TCIRG1, PTGS1, GLUD1, SDS, PDE4A, NUP54, GLT8D2, SLC19A3, ATIC, PIGH, MGAT4C, SLC15A2, PIGY, LMNB1, PGK1, DAGLB, VAC14, UGT2A1, CLYBL, ATPAF1, CMAS, CRYZ, PMVK, DMGDH, TM7SF2, CPOX, ADI1, MGLL, SLC4A8, HAGH, AGPAT2, GPX8, NUP58, PIK3R3, LTA4H, SLC6A18, SLC30A7, ACOX3, PON1, AKR1A1, GSTA4, HSD17B7, ENGASE, ECI2, CHKA, FUT8, ATP5MC1, PIP4K2A, ST3GAL3, GNPAT, ACOX2, H6PD, PPAT, DHTKD1, IDO1, NAMPT, ADH1A, SLC37A1, SLC25A3, NSDHL, GLOD4, NUP88, LIPT1, COX6B2, GSTM5, ATP2B2, DHCR7, ENTPD4, AK2, NUP205, ATP6V1E2, NAA60, PRDX3, ALG8, DLST, INPP5K, ATP6V1G3, SMPD3, ATP1A2, QPRT, NDUFC2, PIGS, MAOA, RRM1, ACADS, PDE9A, SLC17A3, FXN, ADCY2, PGM1, COQ7, SLC25A13, PLCD1, ME2, GGCT, SCD5, NADK, HSD11B1, GSTM3, MGAT5, GBE1, ALPG, GSTP1, MT-CO2, SMS, DHRS4, SPHK1, NAGS, UGT8, SLC29A1, PLD1, HSD17B10, DEGS1, DCTD, PPOX, PTS, NME3, PNPO, PC, ATP5PF, ACP5, ALDH18A1, MT-ND1, BLVRB, LPGAT1, TXNRD1, CERT1, ATP6V1B1, SLC2A2, COPB2, CYP1A2, PLCB2, MTMR12, MT-ATP8, DGKI, GPLD1, SLC1A4, GLYCTK, ASL, SLC20A1, ABHD6, ABCB4, AKR1C1, PLCB3, SLC25A12, UROD, COX5A, AHCYL2, FH, FADS3, ME1, VPS26A, COX4I1, ADA, ST3GAL1, L2HGDH, PPA2, ADH1B, PIK3C2B, P4HB, IREB2, NNT, GSTM4, GPD1L, FUT2, PIK3R1, PANK2, MIOX, CYP3A4, GALC, GALM, PGD, MTHFD1L, OAT, NDUFS1, OLAH, MDH1B, ACOX1, SLC13A2, CHPT1, LIPA, OCRL, OPLAH, GUK1, TAT, EBP, SCD, ETFB, PLCE1, SLC26A9, COPZ1, RENBP, PLCL1, ATP6V1C1, ADHFE1, BPGM, ATP6V0E1, PAPSS2, AOC2, MT-ND4, GADL1, SLC16A7, B3GNT4, ADCY10, ALOX12, SHMT2, UQCR10, ATP1A1, PHGDH, GSTZ1, INPP5D, UGT2A2, DGKG, NDUFS2, HPRT1, STS, HPGD, MGST2, SPTLC2, HACL1, DOLPP1, ESCO1, PDHA2, BCAT1, COQ2, SLC7A6, GUCY2C, SLC36A4, COPE, SRD5A3, DHODH, GPX4, GRHPR, GUCY1A2, KPNA6, PIGU, NDUFB3, GGT5, ATP10A, SLC22A3, CHKB, SLC19A2, MTM1, NDUFA5, BCKDHB, UGT1A3, POMGNT1, IMPA2, SMPD1, GOT1, PDE1A, GALK1, SLC12A3, SLC16A4, POFUT4, RRM2B, HNMT, SLC1A5, ITPK1, GART, HACD4, PDE7B, GCAT, SLC25A4, PLCG1, AHCYL1, MGAT3, TYMS, MBOAT2, COX7B2, COPG1, LGALS13, ECHS1, AMDHD1, MDH1, COX7B, SLC25A5, ATP1B2, ALOX15, SEPHS1, IDH2, GLDC, ACAD10, NUP37, PAICS, UMPS, MTHFD1, SLC17A6, B3GALT1, LPIN2, SLC9A9, MTHFD2L, HOGA1, ABCC1, SQLE, PIP4K2C, MT-ND6, PFKFB1, SDSL, PIK3C3, PIGQ, MMUT, SLC5A5, LIPE, DPM3, PYCR3, PNP, SLC17A7, FECH, CYP2A7, SLC6A15, SLCO1A2, SOAT1, SLC16A3, ECHDC2, ADH7, NMRK1, PIPOX, NDUFA8, SCLY, PGAM1, ADA2, GCNT2, GMDS, AK5, PIGA, SLC25A16, SLC44A1, ATP6V1D, VNN1, GAA, PTGR3, PXDN, TXNRD3, SLC25A19, MGST3, PGAP1, GYG1, ALDOC, PAH, GSTA5, PTGDS, ACSL1, DCTPP1, GLRX2, ATP6V0A1, ALDH3B1, COX7A2, MSMO1, PCTP, UQCRH, ACAA1, PLA2G3, ODC1, PDSS2, UQCRC1, HDLBP, HACD1, UGT1A6, COX10, UROC1, SLC25A20, BLVRA, B3GALT4, GFPT1, GMPPA, HAAO, SPTLC1, ADO, SLC24A1, ETNK1, SLC43A1, ATP8A1, CA1, MAN2A1, GUCY1B1, ATP5PO, CA12, HADHA, TECR, ATP6V1H, B3GLCT, NDUFB5, RDH8, NDUFB8, PDE4D, PRKACA, NDUFAB1, SLC6A20, SLC25A18, NME2, UROS, NUP62, LRAT, NUP43, UGDH, PLB1, ALPL, DECR2, GPX7, ALAS2, SLC6A5, G6PC2, ACACA, SPTSSA, SLC26A2, NADSYN1, NDUFB1, SPTLC3, PCYT2, SEPHS2, SLC19A1, MTHFD2, NME6, ETFA, CYB5D1, SLC26A7, CYP2B6, PLIN3, ACSS2, PGM2, CSAD, LPCAT2, STARD4, APIP, PPP1CB, ADCY3, P4HA1, AQP7, NDUFA12, CPT1A, PLA2G2A, NUP210, PHOSPHO1, CBR1, SLC9A7, SGMS1, SPTSSB, PLD3, NDUFB7, PDHA1, ACY1, SRR, PLD2, PI4KA, CYP17A1, PLA2G4C, MARK1, MT-ND5, GNPNAT1, COX4I2, LPL, DMAC2L, SLC38A2, SLC5A11, PTGES2, GLUD2, MTAP, ABCD3, ALDH1A3, SLC40A1, ABCG8, ALDH1B1, CYP2A6, BHMT2, PCCB, COPB1, NDUFS7, PIGL, RDH11, GALK2, AHCY, NDUFA11, PPA1, MMAA, ATP6V0D2, LDHAL6A, BCHE, GYS1, SLC38A4, PKM, PGAM4, SLC5A6, PIK3C2A, GLA, VPS26B, PAPSS1, NPL, PDSS1, BDH1, CYP1B1, ACAD8, DCK, ATP1B1, PCCA, ACP7, AKR1C3, NDUFB2, ATP5MF, DGKA, PYCR2, ALG12, ATP2B3, ELOVL2, DPYSL3, SGMS2, SULT2B1, ARL2, COPA, AMACR, DUT, CANT1, PYGB, ATP5F1A, ATP2B4, SYNJ1, SHMT1, MAOB, NDUFA7, IPPK, FIG4, SLC39A1, ELOVL1, PANK4, BDH2, PDE6D, FBP2, PNPLA6, GLRX, SUCLA2, SLC39A7, ALG14, GPX1, ATP6V1B2, MPI, HSD17B12, NUP35, IDNK, UEVLD, SULT1A1, SLC27A6, CYP3A43, COMT, MVD, NUDT3, KYNU, SLC6A9, SLC8A3, GPAM, GCDH, ETFDH, AKR1B1, COX7C, FXYD2, PXDNL, ATP5F1B, PON2, UGT1A7, LCAT, B4GALT2, HMGCS1, INPP5A, FDPS, GGT6, PRPS1, PPIP5K2, DGKH, CAT, ALDH1L1, SLC14A1, ACACB, GSTO1, UCP1, SLC39A3, OGDH, PTEN, SLC7A10, IDH3B, NDUFB10, MIA3, ISYNA1, FTH1, GPIHBP1, ELOVL5, LPCAT1, PFKL, ATP6V1G2, AKAP5, CDIPT, ST3GAL6, SOD2, KYAT3, AACS, TKFC, NUDT12, LPIN1, INPP5J, CA3, ACSL3, NDUFA2, PFKFB3, CDS1, AGK, DHPS, RWDD2A, ABCD1, CDS2, ALDH5A1, ABCA1, ACO2, HDC, ACYP2, PNPLA7, GPI, AGPAT4, TXNRD2, NT5E, CERS6, SLC2A3, MDH2, DGKZ, ACHE, TPK1, DGKD, ALG6, NTPCR, STARD6, CMPK1, PLA2G7, PANK3, SLC22A4, MRI1, CPT1B, SLC5A1, ACMSD, B4GALT1, ASNS, GGPS1, ACP6, SLC2A1, GNPDA1, CHDH, PPCS, CYBRD1, GLS, SLC25A2, ARG1, ATP6V0C, UGT1A5, PRUNE1, SLC29A3, COX15, SLC25A10, PRODH2, MGST1, HK2, PI4K2A, RPE, PDE4C, PLCD4, ABCC5, UGT1A10, ARG2, PDE3B, NNMT, SCCPDH, ATP6V1C2, ATP5MGL, GGH, PLAAT3, PLPP3, MT-ND4L, SLC6A13, KPNB1, LDHD, PHOSPHO2, ACOT9, SLC24A3, AMPD2, NPEPPS, ITPA, GAMT, PIKFYVE, CRLS1, GANC, NUP50, SLC4A5, ACOT1, ST8SIA1, APRT, NT5M, MCAT, COX7A1, FBP1, CTPS1, GSTO2, NPC1L1, NUS1, SULT1A2, G6PC3, PFKFB2, ATP6V0B, PMM1, CD36, PRDX1, INPP5B, SLCO1C1, HPD, NUDT9, GLUL, PISD, SLC35D1, NME4, SLC35D2, IDH1, ST3GAL4, FABP12, PIGP, NUP160, GLB1, NANS, LYPLA2, CERS5, DTYMK, ACSL6, GYG2, SLC12A5, ECHDC1, PLCG2, ACADVL, ALDH9A1, NT5C2, GCH1, P4HA3, SLC6A14, ANPEP, SUOX, ACSS3, CYP26B1, ATP5MC2, SDHB, NME1-NME2, DLD, ACADM, DPM2, NMNAT2, UGCG, NUP62CL, SLC25A21, COX8A, VAPA, SLC25A1, PDE1C, HGD, SLCO4A1, AGPAT1, SLC12A7, CYP2D6, ALAS1, ACP1, ATP6V0D1, INMT, COQ5, STARD3, AGXT2, ADSL, SLC4A2, NDUFS5, MAT2B, ACSM5, RDH14, GSTA1, SLC25A15, HMBS, UCP3, ATP4B, SLC9A4, SLC36A1, AOC3, ACSS1, HADH, SLC39A4, ATP5PD, NDUFA9, COX6A2, TYMP, MT-CYB, MGAT2, SLC27A3, GLT6D1, NT5C, GSTM1, PAFAH2, PLPBP, MMAB, NEU2, PIP5K1B, AFMID, ACOD1, GOT2, PECR, SLC7A7, SLC26A4, PRDX6, CYP4F12, ADSS2, NUP188, NDUFB4, NMRK2, AQP1, RDH10, PIK3CA, SLC25A22, MPST, SLC18A2, GALT, PIGF, TPI1, PLCH1, AQP3, PLA2G5, OXSM, AUH, SUCLG1, CTPS2, CRMP1, LSS, NDUFV2, ALG13, ALDH1A1, NME7, SLC1A7, AGPS, GOT1L1, GSTK1, PIK3CG, SLC27A1, B4GALT5, DPYSL2, IL4I1, PLA2G12A, NUP133, AADAT, SLC6A2, BPNT1, ITPKB, ACOT7, PDXK, ABHD5, SLC5A3, CPT2, MOCS1, COX6B1, PFAS, NUP93, ATP2B1, ENTPD6, PIK3CD, PCBD1, PLPP1, GSTA3, NIF3L1, HADHB, AK9, GCLM, OXCT1, PCK2, NDUFB6, ATP6V1F, IP6K1, NUDT14, GPCPD1, ALDOA, AMT, PLIN2, CYC1, NDUFA13, TK2, PLA2G6, IMPDH2, ATP6V0A2, SAT1, ETNPPL, BCAT2, AQP6, BCKDHA, VPS29, SLC37A4, SLC38A1, DPEP2, ATP1B4, ERBB2, DIO2, MECR, GCLC, DECR1, SLC6A7, ENPP2, DHDDS, GLYAT, SOD3, CKMT2, VAPB, PCK1, PLIN4, SMPD2, AK1, NDUFV1, PRXL2B, SLC2A14, MCCC1, ACSL4, PYGL, ATP6V1A, ATP6V1G1, PDE5A, CA13, ATP5F1D, CYP51A1, HACD3, CBR4, AGPAT5, VPS35, NDUFB9, NDUFA10, SLCO3A1, AGPAT3, B4GALT3, DNM1L, GSS, NPR2, PPP1CA, NDUFA6, ECH1, SLC25A28, DOLK, ATP6V1E1, DHCR24, PCYOX1, MT-CO3, GSTM2, ABCC2, RDH5, EPHX1, SLC12A6, ATP6V0E2, RRM2, DPM1, PPT2, NDUFS4, CA2, ALDH4A1, AADAC, MT-ND3, XDH, COX17, PDE8B, INPP4B, SLC25A6, FASN, PLA2G4F, DIO1, CTH, CYP4F11, INPP5E, PTDSS1, PPP1CC, ALAD, ADCY5, ABCC4, SLC35C1, SLC3A2, ATP5F1C, NADK2, ALDH1L2, CYP2C8, NDUFS8, IVD, SLC22A5, PDHB, B4GALT7, FTCD, COQ3, HACD2, CDO1, SEC13, SLC46A1, PDE2A, FABP4, DGUOK, ENTPD1, PIGC, CROT, SLC35A2, ST3GAL5, PIK3CB, GSTA2, TDO2, HIF1A, COX6A1, CNDP1, PAFAH1B2, ACO1, PLA2G4A, PNMT, SGPL1, SLC35A3, SDHD, ADH1C, COX5B, SLC2A10, ACAD11, FLAD1, PIGK, DPAGT1, HK3, CYP4A22, ALG5, PSPH, RDH12, PGK2, ATP5F1E, SFXN3, IDO2, AK3, P4HA2, CKMT1B, PHYH, GATM, NUP42
Column: 12918_2017_438_MOESM1_ESM.xlsx-Sheet1-Unnamed_0
Caption: agreement is expected. Blomen et al. [36] used gene-trap mutagenesis on the KBM7 and HAP**1**  Results from every deletion experiment in the article as well as the assignment of gene essentiality for optimal growth from the 6 cell-lines of the two studies used in the validation of the network. (XLSX 54 kb)

Paper: PMC5468946
